Paper: PMC7131892 (part 65 of 222)
Gene lists read by software from the paper's tables and supplementary files (Rummagene). Names were converted to human gene symbols, whatever the organism studied; row order is not kept.

Column: NIHMS1554664-supplement-Sup_DataSet_5.xlsx-GO_PD-Unnamed_24
Caption: top of the list by performing an incremental enrichment analysis (Methods, see Supplementary Data 4–**5**)  Supplementary Data 5 Gene ontologies of brain disorder risk genes based on cMAGMA
Genes (208): AAK1, AAMP, ABCG1, ACTG1, ADAMTS16, ADNP, ADPRH, AGAP3, AGO2, AK8, AMH, ANGPT1, APOA5, ARFGEF2, ARID5B, ARNT, BAX, BLVRA, BNIP3L, BPIFB1, BST1, CAPN3, CAT, CBFB, CCL1, CCL21, CCNH, CCT4, CD19, CD274, CDC25C, CDT1, CEACAM5, CEMIP2, CLTB, CLTC, CNTNAP1, CPB2, CSNK1D, CST2, CXCR6, CYP3A4, DAP, DDRGK1, DLGAP5, DLX3, DNAJC7, DRD1, E2F1, EDN1, EDN2, EFNB2, EGF, ELF2, EMP2, ENTPD4, EPHA2, ETS1, EXOSC7, FBL, FCER1G, FCF1, FCGR1A, FCGR2B, FGF4, FGF8, FOXP1, FSD1, GFPT1, GGPS1, GH1, GUCA1B, HES1, HIKESHI, HMGA2, HSD3B7, HSP90AA1, HTD2, ID2, IFIH1, IFNA17, IFT122, IGSF9B, INS, IPO5, JSRP1, KCTD7, KDM3B, KIF1C, KIFC3, KLHL29, KMT2A, LAMB1, LCE2B, LETM1, LGALS3, MAIP1, MAPK1, MAPK3, MCM3, MEI1, MEIOB, MEIOC, METTL8, MGRN1, MICU2, MOV10L1, MYBPC2, MYD88, MYH11, MYH2, NCALD, NCK1, NETO1, NOD1, NOD2, NODAL, NR4A3, NRP1, NSG2, NTSR1, NUCB1, NUMB, OAZ3, OCA2, OGDH, OPRK1, PABPC3, PARP8, PAWR, PDP1, PEX11G, PGLYRP2, PHLDB2, PHOX2B, PICALM, PIGU, PIK3CG, PITPNM1, POLR2E, POLR2I, PPIF, PPM1A, PPP1CC, PPP2R5D, PRDX6, PRIM2, PRKCZ, PTN, PTPN23, PUM2, RAB10, RAB35, RAD21, RALB, RANBP1, RFC1, RFC4, RFFL, RNF126, RNF4, RNF8, RPH3A, RPN2, RTN4, RYR2, S1PR2, SART3, SH3GL2, SHLD3, SIRT1, SIRT4, SLAMF1, SLC11A2, SLC19A2, SLC22A8, SLC26A9, SMARCD3, SNCA, SOD1, SPRR4, STAR, STAU1, STRN4, STX1B, SUCLA2, SYT11, TAS2R38, TBC1D5, TENM4, TFIP11, TGFB1, TGFB2, THPO, TMEM107, TNC, TP53, TPM1, TRARG1, UBC, UNG, UTS2R, VPS37C, WARS1, WBP4, WHRN, WTIP, ZW10

Column: NIHMS1554664-supplement-Sup_DataSet_5.xlsx-GO_PD-Unnamed_25
Caption: top of the list by performing an incremental enrichment analysis (Methods, see Supplementary Data 4–**5**)  Supplementary Data 5 Gene ontologies of brain disorder risk genes based on cMAGMA
Genes (195): ABHD12, ADD1, ADPRHL1, AIPL1, AKT3, ANXA1, AP2A2, AP3B1, APOBEC2, APOC3, ART3, ATM, AVP, BCL6, BPIFA2, BRD8, CACNG2, CADM4, CALCA, CALM1, CCL7, CCR5, CD274, CD40, CD59, CDC42, CDC5L, CDT1, CENPS, CFAP410, CLIP3, CLN3, CPAP, CST1, CTNNA1, CTNNB1, CXCL2, CXCL9, CXCR2, DBF4B, DEF8, DGKQ, DMC1, DSP, DUSP15, DYNLL1, DYRK1A, EIF4E, EML2, ENO1, EOMES, EPB41, EPB41L3, ESPL1, EXOSC5, FADS2, FBXO9, FGF20, FGFR1, FZR1, GAK, GAPDH, GFI1, GGA3, GLI3, GOLPH3L, GRM6, GUCA2B, HAX1, HES1, HHIP, HIF1A, HIPK2, HNRNPU, HSPB1, ICAM2, IFNA4, IFT140, IFT56, IREB2, ITGA6, JAK2, KBTBD7, KDELR1, KDM8, KIF1A, KLHL20, LBH, LCE3A, LDLRAP1, LIF, LPXN, MAEL, MAPK1, MAPK14, MAVS, MCM6, MET, MEX3D, MIOX, MKNK2, MRPL16, MT3, MTMR2, MYBPC3, MYH8, MYOG, NAA16, NAGPA, NCBP1, NEDD4, NODAL, NPRL2, NPY2R, NT5M, NUDT13, NUS1, OPTN, PAG1, PARK7, PARP1, PDGFB, PDHB, PEAR1, PF4V1, PHOX2B, PHYH, PICALM, PIGL, PIK3CA, PIM1, PKP1, POLR2H, PPIL2, PPP1CB, PPP1R7, PRDM7, PTGR1, PTK6, PTPRC, PYURF, RAB5A, RBP7, RC3H2, RCOR1, RETN, RGS1, RHOJ, RNF40, SEC24A, SELENOK, SERPINB7, SHLD2, SHOC2, SIRT1, SLC22A13, SLC4A5, SLC7A11, SMARCD1, SMU1, SNAPIN, SNX10, SOX5, SPRR2G, SRD5A1, STAU1, STX4, SYT4, TAF6, TAT, TBC1D22B, TBL2, TERF1, TLR6, TNFAIP3, TNR, TOP2B, TP53, TPX2, TRDN, TREM2, TRPV3, TULP2, UBB, UBQLN1, UTP20, VAMP2, VPS37D, WASF1, WDR82, WNT6, WNT9B, XCR1, ZC3H12A, ZNF335

Column: NIHMS1554664-supplement-Sup_DataSet_5.xlsx-GO_PD-Unnamed_26
Caption: top of the list by performing an incremental enrichment analysis (Methods, see Supplementary Data 4–**5**)  Supplementary Data 5 Gene ontologies of brain disorder risk genes based on cMAGMA
Genes (185): ABL1, ACAD10, ACAP2, ACTR1B, ALKBH4, ALOX12, ANXA1, AP4B1, APOBEC3C, ART3, ASCL1, ASH1L, ASH2L, AXL, BAG3, BAG4, BCAS2, BIN1, BIRC5, BMP6, BTRC, C9orf72, CALM2, CBL, CCDC80, CCL20, CCR6, CCR9, CCT7, CD274, CDC25A, CDC25B, CDH23, CHPT1, CITED2, CLASP2, CMTR1, CNTD1, COL19A1, COPE, CRABP1, CTBP2, CTLA4, CUEDC2, CYLD, CYP2R1, DAO, DHRS2, DMRT1, DRD3, DTYMK, DYNLL1, DYNLRB1, ECRG4, EDF1, EGF, EP300, FASN, FBXO6, FDPS, FGF20, FGF8, FIG4, FSCN3, FTL, GJB2, GNAS, GOT2, GPI, GSK3B, HAMP, HAVCR2, HBB, HDAC4, HERC1, HIRA, HNRNPK, HSPA5, HTR2A, ICAM1, IL1B, INPP5E, JAK2, JCHAIN, KDR, KIR2DL4, KRT10, LAMP5, LCE3D, LEPROT, LRRFIP1, MAP1S, MAP2, MAP2K7, MAP6D1, MAPK1, MGST2, MINDY1, MPHOSPH10, MPL, MTMR2, MYH10, MYH15, NCKAP1, NEIL2, NFATC4, NOD2, NPS, NR2E1, NRP2, NSRP1, P2RX4, PANX1, PDGFD, PDHB, PDZK1, PIGU, PIK3CA, PITPNM1, PLCG1, PLEKHA4, PLN, PNPO, POLD3, POLR2D, POLR2F, POR, PPP1R9B, PPP2R2D, PRDM12, PREX2, PTPN6, PXN, RAB4A, RBPMS, RCAN3, RFC4, RFX2, RFXANK, RNF34, RPL24, RRAGC, RSAD1, RTP1, SEC14L1, SELENOF, SH3GL2, SI, SLC13A5, SLC18A3, SLC25A4, SLC26A6, SLC38A7, SMAP1, SNRPD2, SOX6, SPOP, STAR, STK11, SYBU, TBC1D1, TCF21, TIPARP, TJP1, TOP2B, TP63, TRAF6, TRPV2, TSG101, TSPO, UBA52, UBE2C, USP6NL, VPS18, VSX1, VSX2, VTI1B, WDR1, WNT4, WNT7A, WNT9B, XCL1, XPO1, XRN1, YTHDF3

Column: NIHMS1554664-supplement-Sup_DataSet_5.xlsx-GO_PD-Unnamed_27
Caption: top of the list by performing an incremental enrichment analysis (Methods, see Supplementary Data 4–**5**)  Supplementary Data 5 Gene ontologies of brain disorder risk genes based on cMAGMA
Genes (178): AADAT, ABL1, ACADL, ACTG2, ACVR2A, ADCY2, ADNP, AKT1, AKT3, ALKBH3, ANKRD17, AP1S1, APOBEC3F, APOH, ARAP2, ARSA, ART5, ATM, ATP2A1, BBS9, BECN1, BLOC1S1, BTBD8, CALCA, CALM1, CAPN3, CAPZA1, CASP8, CBX5, CCL20, CD34, CENPS, CHMP4B, CIB1, CLTC, CMKLR1, CRH, CTDNEP1, CTPS1, DCAKD, DCTN4, DDIT4, DGCR8, DIS3, DLL4, DNMT3A, EGFR, EHD1, EIF4E, ELF1, ENTPD5, EZR, FABP1, FAF2, FBXL5, FEN1, FEZ1, FKBP1B, FRS2, GAB1, GHSR, GJA1, GLRX3, GMPR2, GSTP1, GTPBP4, HAUS4, HES1, HIKESHI, HPGDS, HSP90AA1, HSPB8, IL6, IRAK3, ITGA4, IVL, KDM4D, KIF20A, KIF7, KLHL7, KMT5C, KPTN, LARP4, LCE4A, LGALS9, LGMN, LIMA1, LIPG, LMBRD1, LRSAM1, LZTS3, MAPK1, MBOAT7, MMAB, MTOR, MYBPH, MYH2, MYO9A, MYOD1, N4BP1, NCR1, NDEL1, NEK6, NEURL1, NOTCH1, NRP1, NUCKS1, NUFIP1, NUMA1, P2RX7, PCDHB2, PDCD10, PEX7, PIAS2, PIAS3, PIK3C3, PIK3CD, PIK3IP1, PKD2, PLEKHA1, PNPLA8, POLR2G, POU1F1, PPP1R12C, PPP6R3, PRDX6, PRMT5, PTCH1, PTEN, PVR, RAB5C, RAB7A, RAP1A, RBFOX2, RECQL5, RELA, RLN2, RNF212, RP1, RPA2, RRP36, RSAD2, SHH, SIRT1, SLC17A7, SLC25A20, SLC26A1, SLC26A2, SLC45A3, SMAP1, SNRPB, SNX16, SOX17, SPINK5, SSH1, STOX1, STX4, SYT5, TAL1, TAS2R60, TCP1, TGFB1, TGS1, TIMP3, TIPARP, TNFSF11, TNIP1, TRPC4AP, TRPC6, TUFM, UBB, UBE2W, UGGT1, VEGFA, WNT4, XCL2, XRCC5, ZBTB20

Column: NIHMS1554664-supplement-Sup_DataSet_5.xlsx-GO_PD-Unnamed_28
Caption: top of the list by performing an incremental enrichment analysis (Methods, see Supplementary Data 4–**5**)  Supplementary Data 5 Gene ontologies of brain disorder risk genes based on cMAGMA
Genes (180): ADAR, AKT1, ANXA1, AP2A1, AP2M1, APOA1, ARPC1B, ARSA, ART5, ATG14, ATP5F1A, AURKC, BABAM2, BAG4, BAX, BCAR1, BMP2, BSN, C14orf39, CACNA1H, CALHM1, CARHSP1, CBFB, CCR2, CDKN1A, CDX2, CENPM, CLCN3, CLSPN, CNTNAP1, CPEB1, CPNE6, CRKL, CST3, CTC1, CTSD, CTSZ, CXCL14, CYP27C1, DDX1, DEGS1, DENND3, DLG2, DRD2, DYDC2, EBF2, ECT2, EGF, EIF2B4, EPCAM, ERO1A, EVI5, EXOSC3, FAHD1, FBXO24, FEZ1, FGF6, FGF9, FOXC2, GBF1, GEN1, GFI1, GOLGA2, GPAM, GPR35, GRK4, GSTM2, GUCA1A, HABP4, HMGCR, HRG, HTD2, IDH3B, IFNA21, IGLL1, ILF3, ILK, INTS2, IRAK2, JAK2, KANSL1, KAT2A, KCNC1, KCTD6, KDM6B, KIF13A, KIR3DL2, KLHDC7B, KLK3, LBH, LCE2A, LDLRAP1, LYZ, MAS1, MAVS, MED1, MNT, MPL, MTF2, MYBPC1, MYH11, NCF4, NEFH, NEURL1, NFATC2, NKX2-1, NLRC4, NLRP10, NME6, NRP2, OGFOD2, OPA3, P2RY12, PACSIN2, PADI2, PANX2, PARP14, PATL1, PCDHB3, PDGFB, PECR, PGC, PGF, PGGT1B, PGM1, PHACTR1, PLA2G3, PLCH2, POLD4, POLR2D, PPOX, PPP1CB, PPP1R13L, PRKAR2A, PRNP, PTEN, PTPN23, PYCARD, RAB21, RBP1, RHD, RIOK1, RIOX2, RLN1, RNF114, RPS5, SEC14L1, SEC23IP, SEPTIN4, SFTPC, SH3BP2, SHH, SIN3A, SLC17A7, SLC1A6, SLC26A7, SLC37A1, SMAD3, SMYD3, SNX17, SPRR3, STARD13, SYT16, TBX2, TEP1, THPO, TLE2, TOR1A, TRAF6, TUBG1, TULP2, TWIST1, UBA5, UBE2I, UPB1, VAX1, VTI1A, WNT5A, ZDHHC2, ZRANB3

Column: NIHMS1554664-supplement-Sup_DataSet_5.xlsx-GO_PD-Unnamed_29
Caption: top of the list by performing an incremental enrichment analysis (Methods, see Supplementary Data 4–**5**)  Supplementary Data 5 Gene ontologies of brain disorder risk genes based on cMAGMA
Genes (173): AAK1, ACR, ACTN2, ANXA1, AP2M1, AP3S2, ARF4, ARPP19, ARSA, ATP1A1, ATP8B1, BECN1, CAPN3, CARD9, CCAR2, CCL25, CCL28, CCM2L, CCNE1, CCR8, CD274, CDC7, CLIP3, CLTA, CLTC, CSF3, CTNNB1, CXCR2, CYBA, DAB2IP, DCHS1, DCTN1, DDT, DDX25, DHCR24, DHDH, DHX30, DLG1, DLX2, DNAJA2, DNAJB5, DRD2, DRD3, EHD1, EIF4EBP1, EIF5AL1, EME2, EMG1, EML2, ERC1, FBXL15, FLT3LG, FNTA, FOXP1, GATA3, GDI2, GLIS2, GLRX, GOSR2, GPAM, GPR37L1, GPR4, GPS2, GTF2H2, HBEGF, HIF1A, HOXB3, IFNA5, IL20RB, IL6, IRAK3, ITIH2, JMJD1C, JUNB, KAT6A, KDM2B, KDM3B, KDM6B, KHDRBS3, KLHL36, LAMA1, LBP, LCE2D, LIN7B, LRRK2, MAPK3, MAPKAP1, MASTL, MAVS, MBD3, MCRS1, MEIOC, MEN1, MGARP, MIB1, MLX, MMACHC, MOV10, MPL, MYBPC3, MYH6, MYO5B, NALF1, NBN, NEK1, NFATC4, NLGN1, NOA1, NOP53, NRP1, NUS1, OSBPL8, PARP15, PCDHB5, PERP, PGR, PI4K2A, PIP4K2A, PPARGC1A, PPP1R16B, PPP2R5D, PPP3R1, PPY, PRIM1, PRKAR2A, PTN, PTPN22, RAB3A, RAB3GAP1, RAD51B, RAD54L, RANGAP1, RB1, RHCE, ROR2, RRM1, RTP5, S100A7, SCD5, SETDB1, SH3PXD2A, SHISA7, SIX4, SLC25A38, SLC46A2, SLC4A2, SLC5A1, SLC7A11, SMARCD1, SMO, SNRPA1, SOX9, SPRR2D, STX4, TBC1D14, TBC1D5, TMEM106B, TRAF3, TRIM54, TTC1, TWIST1, UBE2N, UBE4B, UFD1, USP8, VAPA, VAV3, VDR, WNT10B, ZC3H12A, ZEB2, ZFAND2B, ZMIZ2

Column: NIHMS1554664-supplement-Sup_DataSet_5.xlsx-GO_PD-Unnamed_30
Caption: top of the list by performing an incremental enrichment analysis (Methods, see Supplementary Data 4–**5**)  Supplementary Data 5 Gene ontologies of brain disorder risk genes based on cMAGMA
Genes (169): AAMP, ABHD17B, ADIPOQ, AGO4, AGXT2, ALAD, ANAPC11, ANP32E, AOC2, AP1G1, AP1M2, AQP1, AREG, ARNT, ATP1B3, ATP8B4, BFSP2, CALCA, CAPZB, CASP2, CCL20, CDK1, CDK5RAP3, CDKL2, CDKN1A, CLIP3, CLTB, CLU, CORO1B, CRY2, CTNNB1, CXCL13, CXCR2, CYP2C9, DDT, DDX6, DICER1, DNAJA4, DNAJC3, DNMT3B, DOP1A, ECT2, EEF2K, EGR2, EIF2B3, EIF3E, EIF4A3, ERC1, FASTKD5, FFAR3, FGF1, FGF9, FZR1, GAS6, GGCX, GHRL, GOLGB1, GPR75, GRAP2, GREM1, GSTM4, GTF2H1, GZF1, HDAC10, HIBADH, HMGB1, HOPX, HSP90AB1, HSPA8, HSPD1, HTATIP2, HTR2A, ID4, IFNA16, IL18RAP, IL2, ITIH3, JAK2, JCAD, KATNB1, KCNN4, KDM4D, KIF23, LCE3B, LCMT1, LGALS3, LIF, MAPK3, MAPK8IP1, MAST2, MECR, METTL8, MLST8, MMP9, MOSMO, MUL1, MYH4, MYOM3, MZT1, NCOA1, NFYC, NKX2-3, PARP15, PCDHB6, PDGFB, PEX5, PEX5L, PI4K2A, PIK3CA, PINK1, PLA2G4A, POLR2C, POLR2H, POLR2K, POLR3C, POSTN, PPP1R7, PPP2R2A, PRPF38B, PSMD4, PTGES2, RAC1, RAD51B, RAD54L, RAPGEF2, RARA, RASSF2, RBM17, RBX1, REG3G, RELCH, RTEL1, RTP2, SAPCD2, SEPTIN7, SETDB2, SGIP1, SHISA6, SLC1A1, SLC25A29, SLC26A2, SLC26A5, SLC9A1, SLIT2, SPOPL, SPRR1B, SQSTM1, SREBF1, SYNE2, SYT2, TBX3, TLR4, TNKS, TRIM21, TRIM3, TRIM46, TRIM5, TSC2, TYMS, UBA52, UBE2D2, VAV3, WBP11, WDR24, WHRN, WNK1, WNT3A, WT1, XRCC3

Column: NIHMS1554664-supplement-Sup_DataSet_5.xlsx-GO_PD-Unnamed_31
Caption: top of the list by performing an incremental enrichment analysis (Methods, see Supplementary Data 4–**5**)  Supplementary Data 5 Gene ontologies of brain disorder risk genes based on cMAGMA
Genes (165): AARS1, ACADM, ACTR10, AKR1C3, ALKBH2, AMOTL1, ANXA1, AP2A2, APBA1, APLP1, APOA4, APTX, ATF4, BATF, BMP2, BRMS1L, BST1, CAPZA1, CCR3, CD226, CDC42, CDC45, CEACAM1, CENPS-CORT, CENPT, CHMP2B, CHMP4B, CIART, CIT, CLU, COL4A2, CSK, CSNK1D, CTSA, CXCL16, CYP2C8, DAG1, DDX60, DFFB, DNAJC7, DNM3, DOC2A, EED, EEF1E1, ENSA, EPS15, ERCC3, ESRP2, FAU, FGF8, FLT1, FOLR1, FZD2, GDI2, GNB5, GNPTAB, GPAM, GTF2H3, HAMP, HCAR2, HELB, HMGB1, HPX, HRAS, HTD2, HTR2A, HYCC1, IL15, IL1R2, IMPDH1, IRGM, KCNK1, KIFC3, KLHL8, KRI1, LIF, LIN7B, MAF, MAP1A, MAP1LC3A, MAPK3, MAPT, MAT2A, MMAA, MPV17, MYO1G, MYOM1, NEUROD4, NINL, NKX2-2, NLK, NOP14, NOP2, NOTCH1, NSD2, OSM, PARP10, PARP11, PAX4, PCDHB7, PCLO, PDE6A, PDGFRB, PFDN2, PHIP, PIAS4, PIGL, PIK3AP1, PIP4K2C, PKN1, PPP1R9B, PSMC2, PTCH1, PTGES, PTK2B, PTPN22, PYCARD, RAB1A, RACGAP1, RASD2, RBP2, RCAN3, RCC2, RNF141, RNF31, SELENOS, SET, SETD1B, SH2D3C, SIRT1, SIX2, SLA2, SLC13A3, SLC19A1, SLC22A4, SLC26A8, SLIT2, SMO, SNCA, SNRPG, SNX15, SPINK5, SPRR1A, SPRR2B, SRPK2, STC2, STK25, STRN, STUB1, TAB1, TAS2R50, TBC1D14, TERT, TEX19, TLR9, TP53BP1, TRIM21, TSKS, TTN, TXNRD1, UBQLN4, UBXN2A, ULK3, YAP1, ZP3

Column: NIHMS1554664-supplement-Sup_DataSet_5.xlsx-GO_PD-Unnamed_32
Caption: top of the list by performing an incremental enrichment analysis (Methods, see Supplementary Data 4–**5**)  Supplementary Data 5 Gene ontologies of brain disorder risk genes based on cMAGMA
Genes (160): ABI1, ACP5, ACTB, ACVR2A, AP3M1, APOC3, APP, ARHGAP10, ARSB, ATG14, ATR, BCL2L12, BLNK, BMP2, BNIP1, CALM1, CALM2, CBFB, CBL, CCR4, CCRL2, CD86, CDC42BPA, CDCA5, CHRNB2, COPZ1, CRYGB, CTNNBIP1, CWH43, CXCL3, CYRIB, DCTN1, DCTN4, DDX60, DISC1, DNMT1, DOCK4, EGFR, EIF2AK4, EP300, ERBB3, ERCC2, ERRFI1, FADS1, FBXO11, FCER1G, FCHSD2, FEZ2, FKBP1B, FOXC2, GAK, GNPAT, GSTA4, GUSB, HDAC2, HMGB1, HPX, HSPD1, IFNG, IL10, IL2RA, IL6, IRF7, ITGB1, JAK2, KAT8, KCTD21, KIF2B, KIF5B, KIT, KLHL3, KPLCE, LCE1D, LGALS3, LRPPRC, MAGI3, MAPK3, MAPRE1, MPL, MTMR2, MYL3, NCAPG, NGDN, NLRP1, NME1, NPM1, NSD3, OSBP, PAK1IP1, PARK7, PBLD, PCDHB15, PDCD1LG2, PDE6B, PDGFB, PGLYRP2, PHF2, PKN1, POLR2G, POLR2H, POLR2I, POMC, PPARGC1A, PPM1F, PPP1R12A, PPP3CC, PRDM12, PRDM16, PRKACA, PRKCG, PRKD2, PTGR1, PTK6, PTN, PTPN22, RAB10, RANGRF, RAP1B, RBP1, RFFL, RHOG, RNF8, RRP7A, SALL1, SCLT1, SCP2, SDHB, SFTPA2, SH2D4A, SIX3, SLC1A7, SLC22A5, SLC25A11, SLC26A9, SMAD2, SNRPD1, SPTA1, SQSTM1, SRPK1, STX1A, STX4, SYCP2, SYT11, TAS2R13, TBP, TDG, TEC, TESC, TICAM2, TLE5, TOP3B, TRA2B, TSC2, TULP1, UBC, UBE2V1, UBQLN1, WNK4, XRN2, ZC3H12A

Column: NIHMS1554664-supplement-Sup_DataSet_5.xlsx-GO_PD-Unnamed_33
Caption: top of the list by performing an incremental enrichment analysis (Methods, see Supplementary Data 4–**5**)  Supplementary Data 5 Gene ontologies of brain disorder risk genes based on cMAGMA
Genes (151): ACAP1, ACTR2, ADA, ADORA1, ADORA2A, AKR1D1, AKT1, ALDH3A1, ALDH3B2, AP2A2, APOA1, APOA5, ASAH1, ATM, ATP8B4, B3GAT3, BHLHA15, BLK, BRDT, BTBD8, CALCOCO2, CAMP, CAV1, CCL22, CCN3, CCR10, CCR2, CCR6, CCT6A, CCT7, CDC20, CDH6, CEP76, CHMP3, CNTNAP1, CORO1A, CRY2, CSF1R, CTH, CTSL, CXCL5, CYP1A1, DCTN6, DDX17, DMC1, DRD2, DRD3, EEA1, EEF2K, EPS15, FBXO10, FCER1G, FCGR2B, FGF17, FGF23, FGF9, FOLR1, FXN, GATA2, GCG, GCH1, GINS2, GSTA5, HAO2, HAP1, HAVCR2, HES1, HHIP, HIP1R, HSF1, HYAL2, HYAL3, IFT54, JCAD, JUP, KCTD10, KLHL35, KPNA1, LDLRAP1, LELP1, MACROH2A2, MAP3K12, MAPK14, MEGF9, MIF, MLEC, MPDZ, MSTN, MTMR9, NCKAP1, NF1, NF2, NHERF1, NME2, NMU, NOP53, NR2E1, OTULIN, PAPOLA, PDGFB, PEX14, PIK3CA, PIK3R2, PKN1, PKP1, PLA2G4A, POLR2G, PPAN, PRKD2, PRXL2B, PSMC3, PTCH1, PTPN22, RAB33B, RAD51B, RPLP0, RPS6KA5, SCAMP2, SEC24A, SESN2, SETDB1, SF3B5, SHANK3, SHROOM1, SIX1, SLC11A2, SLC18A3, SLC25A32, SLC26A11, SMPDL3B, SNAI1, SNX5, SORBS1, STAMBP, STAT3, TAF12, TAF4B, TAF5, TARBP2, TAS2R40, TBC1D22B, TERF2, TGFB2, TOP2B, TREM2, TRPM1, TTBK1, UBXN1, XRCC2, ZBTB16, ZBTB7B

Column: NIHMS1554664-supplement-Sup_DataSet_5.xlsx-GO_PD-Unnamed_34
Caption: top of the list by performing an incremental enrichment analysis (Methods, see Supplementary Data 4–**5**)  Supplementary Data 5 Gene ontologies of brain disorder risk genes based on cMAGMA
Genes (149): ABHD17B, ACADS, ACTB, AP2A1, APOA4, ARHGEF2, BLTP3B, BTBD8, C2orf42, C5AR2, CABIN1, CBR1, CCL17, CCL21, CD33, CD40, CD80, CDC50A, CEP192, CEPT1, CLEC5A, CLTC, CMTM3, CNIH2, CSK, CSPG5, CXCR4, CYP1A2, DAGLB, DCTN3, DDX60, DIXDC1, DSP, EEF1AKMT1, EME2, FAAP20, FGF21, FOLR3, FOXD1, FOXE3, GNAT2, GNPAT, GPNMB, GRB10, GREM1, HDAC4, HES5, HOXD3, HSD17B1, HSP90AB1, IBA57, IL4, IRAK3, JAK2, KCTD11, KIF16B, KIF5A, KLHL1, KRAS, LARS1, LEAP2, LGALS3, LGMN, LIF, LLGL2, LRRK2, LRSAM1, LSM3, MAP2K1, MAPK8, MAPK8IP3, MAPT, MET, MIER2, MPP4, MTARC2, MYH2, MYL1, MYO5A, NEK6, NFKB2, NLGN1, NLRP3, NLRX1, NOTCH1, NSG1, NSMCE2, NUP98, PACRG, PARP9, PATL1, PBX1, PCDHB8, PES1, PHKG2, PIK3R2, PIN1, PLAU, POLE2, PPARGC1A, PPBP, PPP4R1, PPP6R1, PRKAR1A, PRKD1, PRPH2, RAB11FIP3, RAB1B, RAMAC, RAMP2, RAPGEF2, RBFOX2, RNF40, RNF8, RPA1, RPAP2, RPL18, SERPINH1, SLC26A5, SLC4A5, SMC3, SMO, SMYD2, SPART, SPRR2E, SPRR4, ST8SIA2, STK3, SYBU, TACSTD2, TAS2R46, TBC1D1, TBP, TDP2, THRA, TMBIM6, TMEM108, TNFAIP3, TNFRSF13C, TPH2, TRAK2, TRAT1, TSN, TTR, TYW2, USP3, UTP3, VAV1, VPS33A

Column: NIHMS1554664-supplement-Sup_DataSet_5.xlsx-GO_PD-Unnamed_35
Caption: top of the list by performing an incremental enrichment analysis (Methods, see Supplementary Data 4–**5**)  Supplementary Data 5 Gene ontologies of brain disorder risk genes based on cMAGMA
Genes (145): ABCD4, ABL1, AGL, AKT1, ALKBH1, ALOX15, AMPD3, AP2A1, AP3S1, APOC3, ARHGEF10L, ARPP19, ASPA, BCL10, BECN1, BMAL1, BRAF, CALM1, CCKBR, CCND2, CCP110, CCT5, CENPS-CORT, CHD5, CIB1, CMTM6, CNN2, CRKL, CSK, CTSH, CXCL6, DEFA5, DLG4, DNAI3, DSG1, DVL1, DYRK1A, EGF, EGR1, EIF2S1, EOMES, EP300, EPB41L3, EVL, EZR, FBXO9, FCGR2A, FEZ1, FEZF2, FTO, GATA3, GHRH, GOT1, GPR161, GSTK1, HAVCR2, HEXA, HOXD11, HSPB1, HSPD1, IFNA21, IGSF22, IL5, INAVA, INPP5F, ITCH, JAK2, KIF23, KLHL40, KRT18, LAMTOR2, LCE1F, LCE3A, LDLR, LRP5, MAN2A1, MAP1LC3B, MTF2, MTOR, MYH3, MYO9A, NDRG4, NIP7, NLRC4, NR4A3, NSG2, NUP107, PARP9, PCDHB10, PCNA, PF4, PIK3CA, PIK3R2, PLCL2, PLRG1, POLR2A, POLR2G, POLR2L, PPIF, PPP2R2B, PTEN, QKI, RAB5C, RDH5, RGCC, ROBO1, SALL3, SCAP, SEMG2, SETD7, SETX, SHH, SLC19A1, SLC1A2, SLC22A6, SMARCA2, SMCR8, SNU13, SNW1, SNX17, SRD5A1, SRD5A3, SRRM4, STARD13, STK11, STON1-GTF2A1L, TAF1L, TAS2R39, TGFB1, TMEM150A, TNFRSF11A, TNFSF13, TOP3B, TREX1, TRIM36, TUBGCP3, UGDH, UNC13A, UROS, VAX1, VIPAS39, VPS4B, VTN, WNT7B, ZNF451

Column: NIHMS1554664-supplement-Sup_DataSet_5.xlsx-GO_PD-Unnamed_36
Caption: top of the list by performing an incremental enrichment analysis (Methods, see Supplementary Data 4–**5**)  Supplementary Data 5 Gene ontologies of brain disorder risk genes based on cMAGMA
Genes (142): ACOD1, ACTR1A, ACVR1B, AHI1, AKT1S1, AP1G2, APC, APOA5, APOBEC1, ARID5B, AXIN1, BCL2L2-PABPN1, BICD1, BLOC1S6, BST1, CALM2, CCR7, CD207, CDC34, CEACAM1, CHD6, CLGN, CLU, CMTR2, CRK, CXCL1, DCP2, DDX17, DICER1, DLGAP5, DNMT3A, DRD2, ELL, EPHB2, EREG, EVI5, FBXL18, FBXO6, FRS2, GATA3, GFAP, GHSR, GLE1, GPHRA, GPNMB, GRHL2, GRM6, GSTM2, H3C13, HERC5, HIF1A, HIRA, HMBS, HOOK2, HPGDS, HSD17B1, HSPD1, IDE, IFNG, INSL6, IVD, KCNA2, KLHL10, KLK5, LCE1E, LDHB, LRAT, MAP3K20, MAPK8, MBNL2, MEIS3, MMRN2, MNT, MTDH, MTOR, MYL11, MYL2, MYO10, NECAB2, NEFH, NEURL1, NHERF2, NLRP3, NME5, NOD2, NRG1, NSD3, OLIG2, PARP1, PCDHB14, PEA15, PIGL, PLA2G4F, PLEKHA1, PPP1R16A, PRDX6, PRKCD, PRPF8, RAB11A, RALB, RASAL2, RBL1, RBP4, RFC3, RNF168, RP1, RSAD2, RUNX1, SEMG1, SETDB1, SHB, SLC26A6, SLC26A8, SLC26A9, SLC38A2, SLC44A3, SMOC2, SNX17, SP1, SPRR2A, STAR, STK11, SUMO1, SYT4, SYT9, TADA1, TAS2R43, TBC1D10A, TBX3, TDRD7, TGFA, TIPRL, TRADD, TRAK1, TTK, TUBGCP6, ULK1, VPS51, WDR74, WNT5A, XCL1, ZC3H12A

Column: NIHMS1554664-supplement-Sup_DataSet_5.xlsx-GO_PD-Unnamed_37
Caption: top of the list by performing an incremental enrichment analysis (Methods, see Supplementary Data 4–**5**)  Supplementary Data 5 Gene ontologies of brain disorder risk genes based on cMAGMA
Genes (136): ACKR4, AGT, ALAD, AP3M1, AP4M1, APEX1, APOA4, ATG12, ATRIP, B2M, CBL, CCDC88A, CCDC91, CCM2, CD19, CDH23, CELF6, CENPM, CHAF1B, CLEC14A, CLTB, COL17A1, COL2A1, COMT, CSNK1A1, CTNNB1, CXCL10, DGKQ, DKK1, EEF2, EGR1, EIF2A, EMX1, ENSA, ENY2, ERCC5, FBXL5, FCRL3, FGF8, FIG4, FOXP1, GLS, GNRH1, GPLD1, GRAP2, GSTA1, GTF2F1, HDAC5, HILPDA, HMGA2, HMGB1, HMGCR, HPGD, HSBP1, HSP90AA1, HTR6, IGF2, IL10, IL1B, INSL4, KCNIP3, KDM8, KIF11, KIF15, KL, KLHL21, KLK7, KRT10, LAMA4, LCE3C, LGMN, LIF, LMTK2, LRRK2, LSM1, LTV1, MAP3K19, MAPK3, MET, MICALL1, MYBPC1, NBN, NCOR2, NUCB1, P4HA1, PAM, PARK7, PCDHB12, PDGFRB, PEX16, PIK3R1, PIK3R2, PIN1, PNPT1, POLR2A, PPARGC1A, PPP1R9B, PSME4, PYCARD, RAB10, RAB29, RHOQ, RNF111, ROPN1B, RPL3, RSAD1, SART1, SCARB2, SENP3, SERPINE2, SIDT2, SLC25A22, SMARCD3, SNCA, SUV39H2, TAF12, TAS2R20, TCF3, TH, TOR1A, TRADD, TRIP4, TSC1, TSPAN2, TSPAN8, TUBGCP2, UBB, UCHL1, UNC5B, USP17L2, VAMP8, VIPAS39, VPS9D1, VTN, WASHC2A, XCL2

Column: NIHMS1554664-supplement-Sup_DataSet_5.xlsx-GO_PD-Unnamed_38
Caption: top of the list by performing an incremental enrichment analysis (Methods, see Supplementary Data 4–**5**)  Supplementary Data 5 Gene ontologies of brain disorder risk genes based on cMAGMA
Genes (135): ACIN1, AFTPH, AKR1B1, ALKBH1, APOA1, AREL1, ARHGAP15, ARL6, ATG14, BAG2, BLOC1S4, BMP6, C9orf72, CALM2, CAT, CCL25, CCNT2, CCR7, CCT6A, CDH26, CDT1, CENPE, CHD4, CHD8, CHMP4A, CKAP4, CLU, CRYAB, CRYBA1, CSE1L, CTSV, CX3CR1, CXCL11, CXXC1, CYP3A4, DBH, DLG4, DNAH1, DNAJA2, DOCK6, DPM3, EGF, EHHADH, EMX1, ERBIN, FABP5, FBXL13, FCGR1A, FOXC2, FRS2, GAK, GPR157, GSTA2, GTF2F2, H3C14, IFNA16, IL1R1, IMP4, IREB2, KAT2B, KCNA1, KIF5A, LCE1A, MAP3K3, MAPK14, MBNL1, MEF2C, MLEC, MNDA, MSH2, MYC, MYL6B, NDEL1, NPPB, NSD3, PDGFRA, PEF1, PEX13, PIK3CG, PIK3R1, PIK3R2, PLEKHB2, PLEKHM1, PML, PPEF2, PPP3CB, PRR4, PTEN, PTGR2, PYCARD, RAB11FIP4, RAB29, RAB3GAP1, RDH12, RELA, RIPK2, RNASE3, RPA2, RPL5, S100A7, SAMD15, SELENOK, SESN3, SHOC2, SLC17A8, SNCA, SNRPE, SPRR2F, SRF, ST13, STAT6, STBD1, STK3, STX4, SYVN1, TAF4, TAF6L, TARBP2, TAS2R30, TBC1D10A, TLE2, TLN1, TLR4, TNIK, TOM1L2, TSG101, TUBB4A, TUBGCP6, UBR5, VCP, VDR, VEGFC, VTI1B, XPA, ZC3H12D

Column: NIHMS1554664-supplement-Sup_DataSet_5.xlsx-GO_PD-Unnamed_39
Caption: top of the list by performing an incremental enrichment analysis (Methods, see Supplementary Data 4–**5**)  Supplementary Data 5 Gene ontologies of brain disorder risk genes based on cMAGMA
Genes (130): ABRAXAS2, ACE, ADCY7, ALKBH4, ANXA1, APAF1, ARRB2, ATM, ATP1B3, AVPR1A, BCL10, BLOC1S5, CAP2, CBL, CCL21, CCNE1, CCT5, CD226, CDC25C, CDC50A, CDH15, CDK7, CENPA, CHD8, CHGA, CIB1, COPA, CSF3, CTLA4, CXCL8, DPY30, DRD2, DTX3L, DUS3L, DYNC1I1, EPB41L5, FAT2, FNDC5, FYCO1, GABARAP, GATA2, GINS1, GNAT1, GNMT, GPLD1, GRHL2, H3C15, HMBS, HSPD1, IAPP, ID4, IL18R1, IL6, IMPACT, INSR, IQCE, KDM3A, KIFC3, KLB, KLHDC8A, KLHL29, LCE4A, LGR5, LIF, LRRK2, MAPK1, MARVELD3, MET, MEX3B, MTG2, MYH10, MYH6, NFKB2, NFKBID, NOB1, NOP53, NPR3, NRBF2, NUP85, PDGFRB, PEX6, PHF21A, PLEKHA3, PLIN2, PLPP5, PRKD2, PSMC6, PTPRC, PYGO2, RAB32, RAB3GAP1, RABGEF1, RBSN, RGS11, RHOA, RIPK2, RIPK4, RNASE6, SEC24B, SERPINE2, SHOC2, SLC25A12, SLC26A11, SLIT2, SMARCAL1, SNCA, SNRNP35, SPARC, SPR, SRPK1, SUDS3, SUN1, SUPT5H, SUPV3L1, TAF5, TAS2R31, TFAP2A, TGFB1, TRAF6, TULP1, TWIST1, UBN1, UBXN2A, ULK3, UTS2R, VAMP8, VEGFA, WTAP, ZFYVE21, ZP3

Column: NIHMS1554664-supplement-Sup_DataSet_5.xlsx-GO_PD-Unnamed_40
Caption: top of the list by performing an incremental enrichment analysis (Methods, see Supplementary Data 4–**5**)  Supplementary Data 5 Gene ontologies of brain disorder risk genes based on cMAGMA
Genes (129): ABL1, ACTN2, ADD1, AKR1A1, AP2A1, APOA1, ARFRP1, ATM, B3GAT3, BAG3, BECN1, BIN1, BLOC1S2, BST1, BTC, C1QBP, CCL11, CDC73, CDK5, CHD5, CLCN2, CLIP1, CLTA, CLU, COPA, CXCL9, DCTN2, DISC1, DROSHA, DSC2, EGR3, EIF4A1, ENG, ENPP2, FADD, FGB, FGF5, FGF6, FGFR3, FNTB, FOXP1, FYB1, FZD9, GHRHR, GHRL, GINS1, GLRA1, GNB5, GOT2, GREB1L, GTF2H5, HAVCR2, HRH2, IKBKB, ILDR2, INPP5E, INPP5F, ITGA4, KBTBD8, KIF2B, KIFC3, KMO, LAMTOR2, LARP1, LCE2A, LDLRAP1, LRSAM1, MAP2K2, MAPK11, MAPKAPK3, MAPT, MARCHF8, MBNL1, MEAF6, MEN1, MSH6, MTA1, MTMR4, MYL5, NOP56, NWD1, OGG1, ORC2, OTUD4, PDZRN3, PIF1, PIP4K2A, PLA2G4F, PLA2G7, PLS1, POLI, PPOX, PPP2R1A, PPP2R2D, PSMC3IP, RABGEF1, RAP1GAP, RNF169, RPS19, SELENON, SERPINE2, SHC1, SIGMAR1, SIX4, SLA2, SLC25A18, STAT3, SULF1, SYK, TAF1L, TAS2R38, TDRD3, TGFB1, THBS4, TMEM67, TP53, TRIM58, UBE2N, UTP23, VAMP8, VEGFA, VNN1, VPS4A, VTI1B, WDR82, WNT2, WNT3A, YTHDF2, ZMYM2

Column: NIHMS1554664-supplement-Sup_DataSet_5.xlsx-GO_PD-Unnamed_41
Caption: top of the list by performing an incremental enrichment analysis (Methods, see Supplementary Data 4–**5**)  Supplementary Data 5 Gene ontologies of brain disorder risk genes based on cMAGMA
Genes (125): ABCG1, AFG3L2, AKAP6, AKT3, ALKBH3, ANKLE2, AP3B1, ARHGAP10, ARHGEF1, ARNT, ATG2A, ATM, AURKB, BUD31, CCL19, CCNH, CCT8, CD226, CD274, CDK1, CDK6, CENPT, CHMP4B, CIB1, CLTC, COL7A1, COPB1, CPEB1, CYLD, DBF4B, DGKB, DLX2, DRAM2, DRD2, DSG3, DYRK1A, ECT2, EGLN3, ELMO1, ELOVL6, FGF1, FGF2, FGF21, GATA3, GCH1, GNAI1, HACL1, HIF1A, HSD11B1, HSP90B1, ICOSLG, IL10, IL7, IRF7, JADE1, KAT2A, KBTBD6, KCND2, KLHL7, LCE2C, LPCAT1, LRRK2, LYPLA1, MAD2L2, MAGI2, MAPK12, MEGF8, MPG, MYBPHL, NAB1, NCF2, NDEL1, NEK2, NFE2, NHERF1, NOD1, NOD2, NPY, P2RX7, PABPC1, PARK7, PARP9, PDCD11, PIKFYVE, PLAU, PLK2, PRDM9, PRDX6, PRKCB, PRTFDC1, RAB3GAP2, RBFA, REG3A, REST, RRAGA, RTN4, SDHC, SF3B3, SGIP1, SLC19A2, SLC25A21, SLC2A8, SLC3A2, SMAD4, SNAI1, SOCS5, SPACA1, SPG7, SPIRE1, SYT15, TACR1, TADA1, TAF10, TBCD, TERT, TP53, TRADD, TRIM46, UBE2C, VNN2, VTI1A, WDR81, XCL1, ZC3H12A, ZFYVE21

Column: NIHMS1554664-supplement-Sup_DataSet_5.xlsx-GO_PD-Unnamed_42
Caption: top of the list by performing an incremental enrichment analysis (Methods, see Supplementary Data 4–**5**)  Supplementary Data 5 Gene ontologies of brain disorder risk genes based on cMAGMA
Genes (125): ALOXE3, ARFRP1, ARIH1, ARK2C, ATF3, AXIN1, AXL, AZU1, BMERB1, BMP6, BRDT, BUD31, CBFA2T2, CBL, CCL13, CCL19, CDC42, CDKN2A, CEP41, CHRAC1, CNGA4, DCTN3, DNAJC10, DNHD1, DNMT3B, DSG1, EEA1, EEF1E1, EGF, EIF5A, EPHB4, ERCC5, ETAA1, FGF5, FGF8, FN1, FYCO1, GCSAML, GIPC1, GLE1, GNPAT, GPATCH3, HACL1, HR, HYCC1, IL6R, INHBA, ITK, ITPKB, KDSR, LARS1, LBR, LCE2D, LCT, LGALS3, LMTK2, LRRK2, LSS, MAST3, MAX, MED13, MET, MRTFB, MYH4, NCK1, NIT2, NOD1, NPHP1, NPY2R, NRP2, NSD1, NSL1, OIP5, OSBPL1A, OSR1, PATL2, PCGF6, PEX11B, PIAS4, PIGY, PIGZ, PLCH2, PLXNB2, PPEF2, PPP1R9B, PPP4R1, PRKRA, PSMC1, PTEN, PYHIN1, RIOK3, RIT2, RNF112, RNF114, RNF181, RTN4, SCG5, SETD5, SH2B1, SHH, SHLD1, SLC25A10, SLC9A1, SNX21, SON, SREBF1, SRFBP1, STK11, STMN1, STRN, SYT3, TLR4, TNFSF4, TNIP2, TRAT1, TRPV1, TTLL5, VAMP8, VAX2, VPS45, WDFY1, WIPI2, WNT5A, XCL2, ZBTB7B

Column: NIHMS1554664-supplement-Sup_DataSet_5.xlsx-GO_PD-Unnamed_43
Caption: top of the list by performing an incremental enrichment analysis (Methods, see Supplementary Data 4–**5**)  Supplementary Data 5 Gene ontologies of brain disorder risk genes based on cMAGMA
Genes (123): AAK1, ABHD14A-ACY1, ADA, ADAMTS16, ADARB2, ADNP, ADORA2A, ALOX12B, AMPD3, APOA1, APOBEC3D, ARHGEF2, ATP13A2, AXL, BAX, BORCS5, CABP1, CALM1, CASP1, CCL13, CCL19, CCL24, CELF3, CERK, CHRNB2, CLIP3, CLN5, CSF3, DAPL1, DLX1, DOC2B, DSC1, DTX3L, EEA1, EGF, ELK4, EPGN, ERCC2, ERI1, FBXL12, FCER1G, FGF12, FGF7, GGA3, GPR15LG, GPR17, HMGA2, HSD17B4, ID2, IFNW1, IFT74, INHA, ITGA6, ITGB1BP1, KANSL1, KCTD5, KDM6B, KIF18B, KIF2C, KMT2D, LCE3B, LGALS9, LONRF2, LRIG1, LY96, LYPLA1, MACF1, MAP3K3, MAP3K5, MAPKAP1, MARK2, MICALL2, NBN, NF1, NFATC2IP, NHERF1, NID1, NOD1, NR4A3, NTRK1, NUDCD2, OTUD7A, PGF, PIK3CD, PIP4K2A, PKP4, PPP2R2B, PRIM2, PRKCD, PROX1, PTPN6, RABGEF1, RAD51C, RDH10, RDX, RIMS1, RNF6, RPE65, RPL23, RPL31, RRP1B, RUNX1T1, S100A12, SCLY, SLC26A6, SLIRP, SORT1, SOX17, SPP1, SRD5A1, STBD1, STUB1, TAF5L, TET2, TLN1, TMED7, TOMM20, TRIM14, UBA52, UFSP2, VCP, XPO4, ZC3H8

Column: NIHMS1554664-supplement-Sup_DataSet_5.xlsx-GO_PD-Unnamed_44
Caption: top of the list by performing an incremental enrichment analysis (Methods, see Supplementary Data 4–**5**)  Supplementary Data 5 Gene ontologies of brain disorder risk genes based on cMAGMA
Genes (119): ACAP1, ACKR3, ACTN1, AKR1D1, ALOX15B, APAF1, ARF1, BCL2L12, BFAR, C1QBP, CACTIN, CCL27, CCR1, CD34, CDK5RAP3, CHMP4B, CLN5, CNN3, CNNM4, CRIPTO, CTNNB1, DDC, DDX1, EDN3, ENTR1, ERCC2, ESRRB, ESYT2, GABRB2, GLS, GNAI1, GRHPR, HAVCR2, HOOK1, HSPA6, IFIT2, IFNA21, IFNE, IPO8, IQGAP1, IRAK3, ITM2B, ITPK1, KIF24, KLHL3, KLHL30, KLHL6, LCE1B, LIG1, LRP1, MACROH2A2, MAP2K2, METTL14, MEX3A, MMS22L, NCBP2, NDEL1, NDRG4, NLRX1, NMS, NOD2, NUP43, PCDH8, PCNA, PER2, PI4K2A, PIH1D1, PIK3R5, PLA2R1, PML, PPARD, PPARGC1A, PPME1, PPP6R3, PRDM14, PROM2, PROX1, PRPF8, PRTN3, PTK2B, RAPGEF1, RARRES2, RGPD4, RIGI, RIOX2, RNF212, RPAIN, RPS6KL1, RRP1, SAMTOR, SDK1, SETMAR, SGK1, SMAP2, SNAP23, SNX21, SPACA1, SPPL3, SRSF2, SUMO1, SYCP3, TAF8, TCP11, TGFBI, TM7SF2, TRAF6, TRIM6, TSC1, TUBB4B, TUBGCP4, UBE4B, UBQLN4, UCP3, USP17L2, VAV2, WNT4, ZBTB7B, ZC3H12A, ZNF335
